Paper: PMC8834219
Source: Rummagene, which extracts columns of genes from supplementary tables. Genes are given as human symbols even where the study used another organism, and not in the table's order.

Column: cancers-14-00776.nxml--Target_Gene_Symbol
Caption: real-time PCR using the SsoAdvanced Universal SYBR Green Supermix Kit (Bio-Rad) are reported in **Table 2**  Oligo sequences (5′–3′) for the genes investigatedCDKN1ACXCR4CHOPDGAT2DR5PIF2GADD34GRP78GUSBHPRTPLCB1PLCB3PLCG1PLCE1PLCD3
Genes (6): PLCG1, PLCB3, DDIT3, PLCD3, PLCB1, PLCE1

Column: cancers-14-00776.nxml--Target_Gene
Genes (14): PLCD3, PLCB3, GUSB, HSPA5, CDKN1A, PLCE1, CXCR4, PLCB1, TNFRSF10B, HPRT1, PLCG1, DGAT2, DDIT3, PPP1R15A
